Gene lists read by software from the paper's tables and supplementary files (Rummagene). Names were converted to human gene symbols, whatever the organism studied; row order is not kept.

Genes (112): A2M, ACTA1, ACTC1, ACTN2, AEBP1, APOE, ASPRV1, BCL11A, C3, CCND1, CERCAM, CKM, CNFN, COL1A1, COL1A2, COL3A1, COL4A2, COL5A1, COL6A1, COL6A3, CRYAB, CSTA, CTHRC1, CXCL14, CXCL8, DCN, DDR1, DES, DSP, DST, FBLN1, FLG, FN1, G0S2, GREM1, H1-5, IFI27, IFI6, IGFBP4, IGFBP6, IL1B, IL1RN, INHBA, IVL, JCHAIN, KMT2E, KRT1, KRT13, KRT14, KRT15, KRT19, KRT5, KRT6A, KRT8, KRTDAP, LCE3D, LCN2, MB, MGP, MMP2, MT-ATP6, MT-CO2, MT-CO3, MT-CYB, MT-ND1, MT-ND2, MT-ND3, MT-ND4, MT-ND4L, MT-ND5, MT-ND6, MYBPC1, MYH2, MYL1, MYL2, NDRG1, NEB, PI3, PLA2G2A, POSTN, PTGDS, PTPRF, RHCG, S100A8, S100A9, SBSN, SFRP2, SLC2A1, SLN, SPARC, SPP1, SPRR1B, SPRR2D, SPRR2E, SPRR2G, SPRR3, SYNE2, TCAP, TGFBI, TIMP1, TMSB4X, TNNC1, TNNC2, TNNI1, TNNI2, TNNT3, TNXB, TPM2, TTN, TYMS, VCAN, VIM
Column: CAM4-15-e71493-s002.xlsx-top20-gene

Paper: PMC12748936
